Paper: PMC12903797
Source: Rummagene, which extracts columns of genes from supplementary tables. Genes are given as human symbols even where the study used another organism, and not in the table's order.

Column: EPI4-11-280.nxml-TABLE_3-Gene
Genes (20): ATP1A2, CAMK2B, CDKL5, COL4A1, COL4A2, CPA6, DEPDC5, DNM1, FOXG1, KCNH1, KCNQ2, MINPP1, MTOR, OPHN1, PRRT2, SCN2A, SCN8A, SGCE, STXBP1, TSC1

Column: EPI4-11-280-s001.xlsx-TableS2_de_novo_mutations-Unnamed_5
Genes (91): ABCC11, ADAMTS20, AKAP17A, AMOT, ANAPC15, APOB, APOE, ARPP21, ASTN2, ATL1, ATL3, ATXN1L, ATXN7, BCL6, C6orf62, CABP4, CCDC88B, CD19, CDKL5, CNTNAP2, COL4A1, FAM13B, FHDC1, FLNA, FOXG1, FOXI3, FZD8, GAPVD1, GAS7, GJA10, GKAP1, HDC, IQCJ, KCNE4, KCNQ2, KIF25, KIF4B, KIFC1, KIR2DL1, LAMB3, LONP1, LPA, LRIG1, LRRC4, MALRD1, MGAM, MORC4, MYBPH, MYH11, MYO15A, NCAPD2, NES, NUDCD3, NUDT14, NUP188, PANK4, PGAP2, PIEZO1, PIK3R3, PLXNB1, PPARG, PRRT2, PSMD1, PTGFR, PWWP3A, RALY, RGS7, RIMS2, RTN2, RUFY3, SCN2A, SCN8A, SFMBT2, SHF, SLC2A3, SLTM, SPECC1, STXBP1, TLR6, TMEM132A, TSC1, UBQLN4, ULK1, UNC13A, USP34, WNK1, ZFPM1, ZFTRAF1, ZNF189, ZNF510, ZNF713
